Paper: PMC8184784
Source: Rummagene, which extracts columns of genes from supplementary tables. Genes are given as human symbols even where the study used another organism, and not in the table's order.

Column: 41467_2021_23494_MOESM1_ESM.pdf-0-TIMP1
Caption: 474 blood samples were available for analysis (Fig. **1**)  Supplementary Information
Genes (31): ALB, AMBP, APOA2, APOC2, AZGP1, C4A, CD14, CD44, CFH, CPB2, CRP, CST3, CTSD, F11, F5, FGA, LUM, LYVE1, PLG, PLTP, PTGDS, PTX3, RBP4, S100A8, S100A9, SELENOP, SERPINA1, SERPING1, TF, VTN, VWF

Column: 41467_2021_23494_MOESM1_ESM.pdf-6-Protein
Caption: 474 blood samples were available for analysis (Fig. **1**)  Supplementary Information
Genes (24): CCL19, CCL2, CCL20, CCL7, CD14, CDH5, CRLF1, CX3CL1, CXCL10, CXCL13, CXCL8, F7, IL15, IL17C, IL18R1, IL19, IL1RN, IL33R, IL4R, IL6, ITIH3, LBP, PROC, PTX3

Column: 41467_2021_23494_MOESM1_ESM.pdf-10-Gene
Caption: 474 blood samples were available for analysis (Fig. **1**)  Supplementary Information
Genes (19): APCS, APOD, C1QA, C1QB, C1QC, C4BPA, C4BPB, CDA, CPN1, ERP44, HABP2, HRG, KIF20B, KIF4B, LGALS3BP, LSM4, SELENOP, THAP5, ZW10

Column: 41467_2021_23494_MOESM4_ESM.xlsx-Fig_3c-Figure_3c
Genes (29): ALB, APOA1, APOC1, C1R, C1S, C6, C8A, C9, CD14, CFB, CFH, CLEC3B, CPN1, CRP, F5, FGA, FGG, GSN, HP, ITIH3, ITIH4, LBP, LGALS3BP, LRG1, LUM, PGLYRP2, SERPINA3, SERPING1, TF

Column: 41467_2021_23494_MOESM4_ESM.xlsx-Fig_3d-Figure_3d
Genes (7): F13B, F7, FN1, GC, MBL2, PLG, PROC

Column: 41467_2021_23494_MOESM4_ESM.xlsx-Fig_4e-Figure_4e
Genes (190): A1BG, A2M, ACTB, ACTN1, ADIPOQ, AFM, AGT, AHSG, ALB, AMBP, APCS, APMAP, APOA1, APOA2, APOA4, APOA5, APOB, APOC1, APOC2, APOC3, APOC4, APOD, APOE, APOF, APOH, APOL1, APOM, ATRN, B2M, BCHE, BLVRB, BTD, C1QA, C1QB, C1QC, C1R, C1RL, C1S, C2, C3, C4A, C4B, C4BPA, C4BPB, C5, C6, C7, C8A, C8B, C8G, C9, CALR, CD14, CD44, CD5L, CFB, CFH, CFHR1, CFI, CFP, CHL1, CLU, CNDP1, COLEC11, CP, CPB2, CPN1, CPN2, CRP, DEFA1, EFEMP1, ENO1, F10, F12, F13A1, F13B, F5, F9, FBLN1, FCGBP, FCN3, FGA, FGB, FGG, FGL1, FLNA, FN1, FTL, GANAB, GC, GOLM1, GP1BA, GPLD1, GPX3, GSN, H2BC21, H4C1, HABP2, HBA1, HBB, HBD, HP, HPR, HPX, HRG, HSP90AA1, HSP90B1, HSPA5, IGFALS, ITGB3, ITIH1, ITIH2, ITIH3, ITIH4, JCHAIN, KLKB1, KNG1, KRT1, KRT10, KRT14, KRT2, KRT6A, KRT9, LBP, LGALS3BP, LPA, LRG1, LRP1, LUM, MASP1, MASP2, MBL2, MEGF8, MRC1, OAF, ORM1, ORM2, PCYOX1, PGLYRP2, PI16, PIGR, PLG, PLTP, PLXDC2, PON1, PRG4, PROC, PROS1, PSMA1, PSMA5, PSMA6, PSMA7, PSMB1, PSMB3, PSMB7, PTX3, PZP, S100A8, S100A9, SAA1, SAA2, SAA4, SELENOP, SERPINA1, SERPINA10, SERPINA3, SERPINA4, SERPINA5, SERPINA6, SERPINC1, SERPIND1, SERPINF1, SERPINF2, SERPING1, SHBG, SPARCL1, SPP2, TF, TFRC, TGFBI, THBS1, TLN1, TNC, TTR, TUBA1B, TUBB1, VCAM1, VSIG4, VTN, VWF

Column: 41467_2021_23494_MOESM4_ESM.xlsx-Fig_6c-Figure_6c
Genes (78): AFM, AGT, ALB, AMBP, APOA1, APOA2, APOB, APOC1, APOC2, APOC3, APOD, APOE, APOH, AZGP1, BTD, C1QA, C1QB, C1QC, C1S, C5, CALR, CD14, CD44, CD5L, CFH, CFI, CLU, CPB2, CRP, CSF1R, CST3, F10, F11, F13B, F9, FGA, FN1, GP1BA, GPLD1, GSN, HBA1, HBB, HBD, HRG, ITIH4, JCHAIN, KLKB1, KNG1, LRG1, LUM, LYVE1, ORM1, PIGR, PLG, PLTP, PPBP, PROC, PTGDS, QSOX1, RBP4, RNASE1, S100A8, S100A9, SAA1, SAA2, SELENOP, SELL, SERPINA1, SERPINA3, SERPINA4, SERPIND1, SH3BGRL3, TF, THBS1, TIMP1, TTR, VTN, VWF

Column: 41467_2021_23494_MOESM4_ESM.xlsx-Supp_Fig_5-Supplementary_Figure_5
Genes (93): AFM, AGT, ALB, AMBP, APOA1, APOA2, APOB, APOC1, APOC2, APOC3, APOD, APOE, APOH, AZGP1, BTD, C1QA, C1QB, C1QC, C1S, C4A, C5, CALR, CD14, CD44, CD5L, CDH5, CETP, CFB, CFH, CFHR1, CFI, CLU, CPB2, CPN1, CRP, CSF1R, CST3, CTSD, F10, F11, F13B, F5, F7, F9, FGA, FN1, GC, GP1BA, GPLD1, GSN, HBA1, HBB, HBD, HRG, ITIH4, JCHAIN, KLKB1, KNG1, LGALS3BP, LRG1, LUM, LYVE1, MBL2, ORM1, PIGR, PLG, PLTP, PPBP, PROC, PRSS3, PTGDS, PTX3, QSOX1, RBP4, RNASE1, S100A8, S100A9, SAA1, SAA2, SELENOP, SELL, SERPINA1, SERPINA3, SERPINA4, SERPIND1, SERPING1, SH3BGRL3, TF, THBS1, TIMP1, TTR, VTN, VWF

Column: 41467_2021_23494_MOESM2_ESM.pdf-1-A2M
Caption: Peer Review File
Genes (6): AGRN, AHSG, ALB, ALDOB, ANG, ANXA2

Column: 41467_2021_23494_MOESM2_ESM.pdf-1-ECM1
Caption: Peer Review File
Genes (6): ENO1, F5, F8, FBLN1, FBN1, FBN2

Column: 41467_2021_23494_MOESM2_ESM.pdf-1-KRT13
Caption: Peer Review File
Genes (6): KRT14, KRT16, KRT17, KRT2, KRT4, KRT5

Column: 41467_2021_23494_MOESM2_ESM.pdf-1-NID2
Caption: Peer Review File
Genes (6): NUCB1, PAM, PAPLN, PKM, PRDX1, PRSS1

Column: 41467_2021_23494_MOESM2_ESM.pdf-2-APOA1
Caption: Peer Review File
Genes (16): APOC3, AZGP1, BAG3, C1QTNF1, CASP14, CAT, CCNG1, CFH, COL18A1, COL2A1, CSTA, DCD, DSC1, DSG1, DSP, NICOL1

Column: 41467_2021_23494_MOESM2_ESM.pdf-2-FLG
Caption: Peer Review File
Genes (16): FLG2, GAPDH, GC, GRN, HBB, HRC, HRNR, HSPA1A, HSPA5, HSPG2, IGFBP4, IGFBP5, ITIH3, JUP, KRT1, KRT10

Column: 41467_2021_23494_MOESM2_ESM.pdf-2-KRT6A
Caption: Peer Review File
Genes (16): KRT6B, KRT74, KRT78, KRT80, KRT9, LAMB2, LAMC1, LBP, LMNA, LOXL2, LTBP1, LTBP3, LTBP4, NELL1, NELL2, NID1

Column: 41467_2021_23494_MOESM2_ESM.pdf-2-PRSS3
Caption: Peer Review File
Genes (16): SAFB, SBSN, SERPINA4, SF3A1, SF3A2, SF3A3, SF3B4, SLC39A10, SLC39A6, STC2, TF, TGM1, TGM3, TNC, TUBA1B, UACA

Column: 41467_2021_23494_MOESM2_ESM.pdf-3-A1BG
Caption: Peer Review File
Genes (16): ABCB9, ACTN1, AGT, AMBP, APOA2, APOA4, APOB, APOE, APOH, APOL1, C1R, C1S, C2, C3, C4A, C4B

Column: 41467_2021_23494_MOESM2_ESM.pdf-3-CD5L
Caption: Peer Review File
Genes (16): CFB, CFI, CLU, CP, CPN2, CRP, CRTAC1, DCDC1, DEFA1, EFEMP1, F11, F12, F2, F9, FCN2, FCN3

Column: 41467_2021_23494_MOESM2_ESM.pdf-3-FN1
Caption: Peer Review File
Genes (15): GSN, HBA1, HP, HPR, HPX, IGFALS, ITIH1, ITIH2, ITIH4, KLKB1, KNG1, LRG1, MASP1, MASP2, ORM2

Column: 41467_2021_23494_MOESM2_ESM.pdf-3-PROS1
Caption: Peer Review File
Genes (16): RNGTT, S100A8, S100A9, SAA1, SAA2, SAA4, SERPINA1, SERPINA10, SERPINA3, SERPINA5, SERPINA6, SERPINC1, SERPIND1, SERPINF2, SERPING1, THBS1
